Paper: PMC6764637
Gene lists read by software from the paper's tables and supplementary files (Rummagene). Names were converted to human gene symbols, whatever the organism studied; row order is not kept.

Column: ACN3-6-1616-s002.xlsx-Table_S4-Unnamed_1
Caption: for the analysis. Clinical covariates used in this study are listed in Supplementary Table **S1**  Table S1. Sample information about TCGA grade II and grade III astrocytoma samples used in this analysis. Table S2. List of genes belonging to differential co‐expression modules M1 and M2, as well as genes not differentially co‐expressed between grade II and grade III IDH1‐mutated anaplastic astrocytomas (module M0). Table S3. Differential expression of genes between TCGA IDH1‐mutated AA and LGA. Table S4. Top 10 significant enrichments or Gene Ontology Biological Process in module M1. Table S5. Top 10 significant enrichments or Gene Ontology Biological Process in module M2. Table S6. Information about the datasets used for calculating preservation of differential co‐expression modules M1 and M2. Table S7. Biological function of cancer predisposition genes in module M2. Table S8. Genes significantly mutated in AA and LGA ‐ MutSig analysis results. Table S9. Gene dosage of cancer genes (COSMIC database + WDR11) in IDH1‐mutated AA and LGA and gene expression and correlation between cancer gene dosage and module M1 and M2 expression. Table S10. Transcription factor binding site enrichment results using WebGestalt and TRANSFAC databases. Table S11. Fisher's exact test results of Master Regulators (MR) targets over‐representation in modules M1 and M2, list of MRs and their target genes and functional enrichment of activated and repressed MR target genes. Table S12. Lists of ChIP‐seq detected targets of B‐Myb, FoxM1 and E2F2. Table S13. Significance of over‐representation of genes up‐ or down‐regulated by a given compound in Connectivity Map database among module M2 genes. Table S14. Genes up‐ and down‐regulated after 24 h 20 µmol/L resveratrol treatment. Table S15. Genes up‐ and down‐regulated after 24 h 10 nmol/L resveratrol treatment. Table S16. Genes up‐ and down‐regulated after 24 h 2 nmol/L resveratrol treatment. Table S17. Gene Set Enrichment analysis of gene expression changes after 24 h resveratrol treatment in concentrations 20 µmol/L, 10 nmol/L and 2 nmol/L  Click here for additional data file
Genes (267): DLK2, KLC1, GLT1D1, DNAJA4, SLC25A22, ENTPD3, TTBK1, RASGRF2, SLC13A5, ADAM11, PRSS3, KCNC3, ELK1, SLC30A3, TNFSF9, CAMTA2, SLC6A7, FBXL2, RAB15, CACNA1I, DTNB, SH2D5, LRATD1, RALYL, GRIN1, FBXW7, THY1, SHANK3, MAP1A, PRKAR1B, DOCK3, AK5, MAPK9, CACNA1G, B4GALT6, SPTB, KCNT1, TTC9B, KCNK9, PIN1, ACOT7, ZER1, R3HDM1, MAPK8IP3, UNC13A, SEMA6B, POFUT1, ATP1A3, TMEM183A, DGKZ, OLFM1, STK32C, CNTNAP2, FAM50B, AACS, LPCAT4, DLX1, SLC12A5, ABLIM2, CHRM1, RASAL1, RIMS3, CPNE7, PLK2, KIF17, ANO3, NR2E1, MAPRE3, CAMK2N1, APBA1, SYNGR3, ABCA5, RTN4R, KCNJ12, RAB3A, BSN, CDKN2D, SYT7, C2CD4C, KIRREL3, RBM24, ELOVL4, SPRN, ADARB1, ARL4D, ICAM5, ARHGDIG, STYK1, KLC2, RUSC2, RUNDC3A, MGAT3, SYN1, KCNF1, LMO7, KCNC1, NRIP3, C1QL3, POPDC3, SHANK1, ACTR3B, SPTBN2, ST8SIA5, SREBF2, ADAP1, JPH1, PRKCZ, CHRNB2, PPM1H, RAPGEFL1, ASPHD1, AP3B2, CCKBR, ZDHHC23, EMX1, SGIP1, DLG2, DDX19A, ASPHD2, ABCG4, CHD5, RBP4, NEFM, DNM1, STX1B, RPH3A, DDN, WNT10B, CNTN4, DLGAP3, RAP1GAP, ENC1, LHX2, HAPLN4, OLFM3, MGAT5B, MYPOP, C1orf115, GRM2, DLG4, CELF5, YJEFN3, CACNA1B, GPRIN1, SYT5, CAMKK2, EEF1A2, CRYM, CYP26B1, RTN4RL1, RNF157, JPH3, ATXN7L3, JPH4, HOMER1, KCNAB1, PLAC9, ARFIP1, PRMT8, SV2A, GIT1, PITPNM3, PIP5K1C, PPP1R16B, KCNIP4, GFOD1, CACNG3, WIF1, PITPNM1, SYNGR1, PPFIA4, YPEL1, PDE2A, PSD, GRM3, RTBDN, FXYD7, PRRT2, KCNJ9, PDZD7, AKAP5, CACNB4, PRRT1, CHRM3, CPNE4, RIMS2, KCTD11, GNG3, AGAP2, P2RX5, WFDC1, CACNB3, NAALAD2, TTC23, PTPN5, ANKRD39, NPM2, KIF5C, CBLN2, RIMS1, RAP1GAP2, RIMKLA, PDXP, DLG3, KCNJ4, NXPH2, ACVR1C, ITPKA, GLS2, MAST3, CAMKV, FBXO41, KIFC2, SYT13, PLEKHA1, CALM3, PLEKHM2, SLC8A2, TAGLN3, CARMIL2, STXBP6, GRM7, CELF3, CRHR1, MATK, ADCY5, ANKRD34A, SPMIP6, DIRAS1, SLC6A17, TFR2, PGP, DACT3, RAPGEF4, MAP3K10, RAB40C, CPLX2, VAMP2, RAB40B, VWA5B2, RASD2, PPFIA3, PDE1B, PIP5K1B, WFDC2, UNC13C, CDH8, GARIN5A, KCNC4, TTC7B, PNCK, TUBA8, STXBP1, PCSK2, CABP1, PDE4C, KLHL29, ELAVL2, PAFAH2, MMP17, SNCA, NPTX2, BRSK1, CDH13, NPAS1, ENTPD6, EPB41L4B

Column: ACN3-6-1616-s002.xlsx-Table_S5-Unnamed_1
Genes (176): CKAP2L, SPC25, MTBP, SLBP, SHCBP1, MSH6, BRIP1, FOXM1, HROB, PRIM2, KIFC1, CDCA3, ZWILCH, CCNA2, CDT1, MCM10, CDC20, SPAG5, NUSAP1, POLE2, TK1, TRIP13, UBE2T, NUF2, KNTC1, SKA3, CHAF1B, KIF11, MCM2, KIF18A, CENPF, PLK4, TCF19, CDCA7, ESPL1, FBXO5, TACC3, MASTL, E2F7, PCNA, WDR76, SACK1D, RAD51, PRC1, WDR62, PKN3, ATAD2, HJURP, TYMS, CEP55, CTNNAL1, PIF1, HNRNPR, ECT2, BIRC5, PLK1, PKMYT1, ZNF367, CDC25C, CDC6, RBBP8, CCDC150, MYBL2, CENPE, CENPL, GINS1, NSD2, SMC2, GTSE1, CENPK, CCDC18, BTG3, CDK1, CCNB1, CSE1L, CDK2, JPT1, BRCA1, HELLS, MCM3, KPNA2, DEK, UBE2C, GJC1, RRM2, FANCD2, CENPO, NCAPD2, C5orf34, NEK2, PBK, KIF15, POC1A, KIF4A, AURKA, E2F1, DSN1, SGO1, NDE1, BUB1, RACGAP1, CKS2, TIMELESS, MKI67, TMPO, CDKN2C, SKA1, HMMR, WEE1, CENPM, SGO2, EXO1, CDC7, SMC4, E2F2, NCAPH, MELK, POLA2, RAD54L, ARHGAP11A, TROAP, ZWINT, TMSB15A, BUB1B, MTMR2, MCM6, DTL, CDCA5, FAM111B, POLE, PRIM1, ASPM, NOL11, POLD3, NCAPG, AURKB, MND1, KIF2C, RAD51AP1, TOP2A, CCNB2, PIMREG, IQGAP3, PCLAF, TPX2, OIP5, PTTG1, ESCO2, CENPN, CDC45, CDCA8, KIF20A, ASF1B, C18orf54, CEP152, FANCA, STIL, WDHD1, KIF18B, CENPA, CIP2A, KIF23, NCAPG2, CHAF1A, LMNB1, NDC80, RAD54B, DLGAP5, MAD2L1, CCDC138, ILF2, TTK, CDKN3, FAM167A, HMGB2, DNA2

Column: ACN3-6-1616-s002.xlsx-Table_S7-Supplementary_Table_7_Biological_function_of_cancer_predisposition_genes_in_module_M2
Genes (11): FANCD2, POLE, EXO1, RAD54L, BRCA1, BRIP1, MSH6, AURKB, FANCA, BUB1B, TPX2

Column: ACN3-6-1616-s002.xlsx-Table_S12-Unnamed_1
Genes (255): CDKN2D, ARHGEF39, JPT1, NFIA, INTS7, BUB1B, CENPF, SACK1D, CKS1B, CCDC34, CKAP2, SFPQ, CNOT1, KIF11, MAD2L1, CENPE, NUP35, HMMR, ESPL1, PTTG1, CENPN, KIF14, MXD3, CKAP2L, EIF4E, ARL6IP1, HMGB2, KIAA0586, DNAJB4, TTF2, MIS18BP1, H2AC11, RFWD3, CKAP5, PLK1, RSBN1, CEP55, H2AZ1, CCNB2, CHEK2, KNSTRN, KIF24, C2orf69, PHF19, TXNRD1, CIP2A, RRM2, TICRR, STK17B, FARSB, CCNA2, PTGES3, PARPBP, HJURP, USP13, NCAPD2, KPNA2, CENPO, RAD21, H2AC15, MRPS18B, KMT5A, SF3B3, H2BC17, HNRNPA2B1, PCNT, SGO1, USP1, SUN2, POC5, MZT1, DBF4B, PIM1, TCERG1, CDCA8, MKI67, CEP192, BIRC5, LDLR, UBE2T, H2AC7, CACYBP, MDC1, CCNB1, SCLT1, TMX2, H3C7, GAR1, TAF15, SMC3, NUP98, CIT, CENPA, DEPDC1, CKS2, EZH2, ARF6, ATAD2, IFT80, KPNB1, EXTL2, ANP32E, LMNB1, DR1, TROAP, NUSAP1, SLC25A40, ASF1B, PPP1R10, IMMP1L, H2AC17, KIF20A, ARHGAP19, NUF2, DLGAP5, CDKN2C, NUCKS1, PSRC1, ECT2, CDKN3, NAV2, RAD54L, RACGAP1, FZR1, GAS2L3, UBE2C, CAND1, NFE2L2, PLK4, HYLS1, FBXO5, KIF2C, IPO11, EIF3B, CMC2, NUDCD2, KIF15, BORA, INCENP, ANLN, CMSS1, CENPW, CDCA3, LARP7, NCAPG, PRC1, SS18, ZNF165, PPP2R5C, ZGRF1, GTSE1, BUB1, H2AC16, BRD8, CEP70, DCAF16, LSM5, AURKA, NDE1, GPSM2, REEP4, DTL, CBX3, IQGAP3, H4C3, METTL4, CDC25C, SLC7A11, DBF4, H2AX, AURKB, KIF20B, TOP2A, TGIF1, TAF5, H2AC21, DZIP3, MTFR2, RNF26, FAM110A, KIF23, CENPL, SGO2, H3C2, HNRNPA0, WEE1, CDC25A, KIFC1, ASXL1, DARS2, CEP295, CBX5, ILF3, H3C3, CDK1, DCLRE1C, PGAP2, H3C4, C5orf34, STIL, BUB3, ZFAND3, TOR1AIP1, NDC1, NDC80, RANGAP1, NEK2, TPX2, SKA2, HASPIN, LIN9, ATF7IP, PTP4A1, TTK, KIF18A, EIF2AK3, GTPBP2, CDCA2, DCP2, CDC20, NOP16, TUBA1C, TOMM40, TACC3, KCTD9, NUP205, DEPDC1B, ELP4, PIF1, H2AC8, ASPM, SMIM14, PRR11, FNBP4, H2BC5, SPAG5, LIAS, LSM3, HNRNPA1, SPC25, PGP, ESCO2, HP1BP3, CDCA5, UBE2S, NCAPH, KIF4A, SMC4, OIP5, ATAD5, MTF2, NEDD9, KIF18B, H2AZ2, E2F8

Column: ACN3-6-1616-s002.xlsx-Table_S12-Unnamed_2
Genes (323): HSP90B1, CCNF, POLG, H2AC11, KIF4A, BABAM1, SKA3, VANGL1, SHC1, ASXL1, TGIF2, PRC1, TTC9C, ARL6IP1, PAK4, KIF11, GTPBP2, FBXO5, MAD2L1, B4GALT7, IQGAP3, RGS5, GPSM2, ZNF143, TIPE1, ZBTB5, LIPG, MATCAP2, NEIL3, STIL, SS18, CIT, KCTD9, GRK6, RAB8A, PLGRKT, HSCB, SGO1, TROAP, MED19, H2AX, CEP55, LYSMD1, GIN1, RDM1, MKI67, BRD8, LMNB1, MSH5, TUBB4B, NAA38, NLE1, REEP4, TMEM129, HNRNPUL2, DUS3L, PCNA, KIF2C, THAP8, RRM2, AKIRIN2, PIH1D1, SAPCD2, FNBP4, RANGAP1, SPRING1, AASDH, KIF20B, VCPIP1, SCNM1, NUP35, KMT5A, CDK1, ANLN, CDCA2, RNFT2, LRCH4, ESPL1, TAF8, PPP6R3, SRRT, CLP1, INCENP, LENG1, KBTBD2, MEPCE, H2BC21, KLF6, DKC1, STX16, CDK2AP2, KRR1, COQ5, ASPM, CKAP2L, CKS2, GINS1, SMC4, TMX2, DARS2, RBM39, CEP76, SCLT1, UHRF1, NCOA5, NUCKS1, NDE1, DEPDC1, HMMR, FOXQ1, TTF2, COX8A, SMAD3, SUN2, PAX6, GOT1, NCAPD2, LSM5, C5orf34, E2F8, MDC1, KPNB1, CEP192, HACL2, PCBD2, CENPA, PPP1R10, PHF19, BTBD10, MRPL51, RHEBL1, KIF18B, NUP98, TAF5, BUB3, SPAG5, CHEK2, ARF6, WEE1, JADE2, CENPF, KIFC1, H3C8, PLK1, METTL15, H2BC11, FERMT1, UBE2S, TFAP2A, EMC9, CKAP2, PIM1, TOP2A, PDCL, HYLS1, GTSE1, USP5, DYNLL1, H3C2, ESRP1, CLDN12, CEP70, NFYB, TRIP6, CSTF1, CDCA8, H1-10, ATAD2, IFT80, IKZF2, MGME1, PBK, HMGB2, POC5, CDKN3, TMEM71, STK17B, FBXO24, MXD3, CCDC85C, HP1BP3, AFMID, HDGF, OSER1, ELP4, KNSTRN, MAD2L1BP, ANP32E, PIM3, ATAD5, UCP2, KIF18A, CENPO, H2AZ2, EHF, FOXK2, CDC20, NFIA, CENPE, PGAP2, ACTL6A, HJURP, SNX5, FTH1, AURKB, CNIH4, GBA1, DPP9, TUBA1C, UBXN11, TK1, SACK1D, HNRNPA2B1, PPM1B, C4orf33, CHAMP1, TRIM59, APOLD1, KIF23, DLGAP5, KIF5B, DCLRE1C, PRPF38B, ZCWPW1, OIP5, CBX5, IGF2BP3, PTGR3, HOXB6, CENPC, CCNG2, CENPL, LBR, PTRHD1, CDKN2D, HNRNPL, RBM15, KIF14, ACTA2, HNRNPA1, CDC25B, NUDCD2, CDKN2C, SEMA4C, ZNF785, PRR11, RAD21, TPX2, PDZD11, NUSAP1, BIRC5, KIF20A, PIF1, GRB7, SFPQ, ECT2, HMGB3, DKK1, NCAPH, IMMP1L, JPT1, UBE2C, MTMR14, NUF2, CDCA3, CDK19, LSM14B, TMBIM6, TACC3, SNIP1, PARPBP, RGS3, DHX8, ZCCHC8, GORASP2, RPS8, FAM110A, RBBP8NL, CCNA2, MRPS18B, AURKA, H2AC6, RACGAP1, INTS12, RCCD1, GSTCD, TNK2, NEK2, CCNB2, FKBP2, DBF4, DEPDC1B, ARL4A, CLTA, CKAP5, CCNB1, GAS2L3, NEURL1B, CALM2, SLC25A40, UBE2T, PSMG2, ENC1, TIPARP, CKS1B, MIS18BP1, FZR1, WDR62, UBALD2, MRPL57, SKA2, VKORC1, TGIF1, RNF26, LRR1, PTTG1, ATF7IP, C8orf44-SGK3, PCF11, CBX3, TMEM41A, PIMREG, NAV2

Column: ACN3-6-1616-s002.xlsx-Table_S12-Unnamed_3
Genes (249): CEP192, REEP4, SVIL, METTL15, PIM1, TAF8, NFYB, SEMA4B, CKAP2L, COL22A1, DNAJB14, FLRT2, CCNF, MXD3, PTTG1, NUF2, DEPDC1, ECT2, LGALS3, EIF3B, TGIF1, ARHGAP24, KIF24, DHRS7B, TMBIM6, RHOQ, MTMR14, MAD2L1BP, IER5L, PTGR3, SUN2, CENPF, MEDAG, KNSTRN, PKD1, ASPM, NUSAP1, KIF18B, KIF2C, NCAPH, MZT1, CCDC85C, CDK19, FBXO5, SS18, NUP98, DCLRE1C, DLGAP5, RNF26, TAF5, WEE1, CNTRL, CCNB1, TUBB4B, MAFB, TMPO, CKAP2, H1-10, NEK2, ASPH, GPSM2, CIT, KIF23, GTF3C5, WARS2, SNX5, HMGB2, CFAP161, CDK1, IP6K2, AIMP2, NCAPD2, FBXL20, PIF1, KDM4A, ATAD2, RACGAP1, PCNT, ARL4A, ATF7IP, RNFT2, NUCKS1, CCNA2, LSM5, CHEK2, SETD6, ENC1, CNIH4, DYNLL1, CDC25B, STK17A, DYNLL2, MED27, ELMO1, CALM2, KIF11, SF3B3, KIFC1, PRC1, SPC25, GAS2L3, STK17B, CDCA2, COX8A, TTK, DTYMK, ZNF529, FAM110A, FNBP4, TOP2A, FAM111A, ARL6IP1, HSPA13, ARHGAP11A, EMC9, UBXN11, CDKN2D, GBA1, ZMYND8, RND1, ODF2, CFAP46, MIS18BP1, SRSF5, BTN2A1, APOLD1, TIPE1, SMAD3, LMNB1, AURKB, MKI67, WDPCP, MTCL2, NEURL1B, FKBP2, INCENP, TTF2, SCLT1, TROAP, ZNF19, CENPA, AURKA, PPP1R10, OSER1, CKAP5, GRK6, ZNF785, CDC20, KRAS, KIF20A, SMAD6, KBTBD2, CACUL1, DZIP3, TXNIP, KIF18A, H2AC11, PPM1B, CCNG2, KIF20B, TATDN1, PIM3, FZR1, UBE2S, KPNB1, ANP32E, PDK2, RFWD3, USP19, HYLS1, CDCA8, ASXL1, NAV2, ARF6, DEPDC1B, H2AZ1, MAFK, PARPBP, SPAG5, EIF2AK3, MIDEAS, KIF14, TPX2, AP1G1, CEP55, TSPYL2, ZNF507, RCCD1, GNA12, KPNA2, PTPRJ, ZNF165, PHF19, SGO1, CCNB2, PXDNL, CPPED1, UCP2, WBP1, JPT1, UBE2C, RBBP5, RAB8A, TRIM59, CNOT1, USP13, FAM53C, TNK2, PTMS, RRM2, BAALC, QSER1, TUBB2A, PI4K2A, HP1BP3, PLK1, SNIP1, SKA2, TACO1, ZBTB5, SPTB, PIMREG, HNRNPA2B1, LMNB2, LGALS1, PGP, ESPL1, TUBA1C, LBR, METTL13, TMEM129, HMMR, PAK4, SNTB1, UBALD2, HJURP, CDKN3, ARHGAP11B, BRIP1, SACK1D, STK11, NLGN1, KLHDC4, RAP2A, FSTL1, POLG, H2AX, PLA2G15, SFPQ

Column: ACN3-6-1616-s002.xlsx-Table_S12-Unnamed_4
Genes (242): NFE2L2, CMSS1, EIF3B, METTL4, CENPA, ELP4, CDKN2D, NDC80, PTTG1, UBE2C, CDC25A, BRD8, CKS1B, FNBP4, KIF20A, H2AC15, H2AZ2, INTS7, TMX2, RFWD3, LARP7, ARHGAP11B, ATF7IP, MDC1, MTFR2, CEP55, TAF5, H2AC21, RRM2, IMMP1L, DEPDC1, CENPN, TUBA1C, H3C8, H2AC12, RNF26, ZNF165, HNRNPA2B1, MXD3, EIF2AK3, H3C7, PPP1R10, DCAF16, EXTL2, EIF4E, KIFC1, CKAP5, CCNB1, ASXL1, CKAP2, NUP98, CACYBP, LBR, SF3B3, RAD21, SACK1D, ANP32E, CDK1, DEPDC1B, KMT5A, ANLN, JPT1, KIF14, AURKB, MAD2L1, SMIM14, BORA, CCNF, BUB1B, NUDCD2, DBF4B, H2BC17, H2AC7, NUF2, HJURP, PLK4, LSM5, INCENP, IFT80, H2BC9, KIF18B, TTF2, ASF1B, GPSM2, DCLRE1C, MIS18BP1, CDCA2, DR1, TAF15, NUP205, KIF2C, ODF2, DARS2, HMMR, ATAD5, KPNA2, CBX5, RSBN1, CDCA8, ZFAND3, HNRNPA0, PIF1, DZIP3, CAND1, NCAPG, CDC25B, NOP16, TROAP, HYLS1, KIF11, CDCA3, NUSAP1, NDC1, SMC4, EEIG2, SKA2, SMC3, CEP295, ATAD2, H2AZ1, CCDC34, KCTD9, FARSB, H3C4, PRC1, NDE1, TGIF1, CDC20, NEDD9, HP1BP3, AURKA, PARPBP, NUCKS1, CDKN2C, PCNT, CCNB2, ILF3, H2AC16, ZGRF1, WEE1, H3C3, CENPL, KIF20B, NEK2, SCLT1, BUB1, IQGAP3, H4C3, CCNA2, CMC2, POC5, CENPO, EZH2, KIF23, CBX3, KIF4A, H2AC8, TCERG1, SGO1, TOR1AIP1, UBE2S, TPX2, FAM110A, H3C2, NCAPH, ARHGEF39, CKAP2L, SPAG5, SLC7A11, PGP, TXNRD1, PHF19, CEP70, ESCO2, PTP4A1, RAD54L, STIL, UBE2T, TOP2A, CDC25C, DYNLL1, SFPQ, HASPIN, H2AX, ESPL1, HMGB2, ARL6IP1, LMNB1, LIAS, MZT1, MKI67, HNRNPA1, ECT2, CDKN3, SPC25, TICRR, C2orf69, E2F8, GTSE1, GAR1, DNAJB4, MRPS18B, CIP2A, PIMREG, PGAP2, PTGES3, H2AC11, PRR11, NUMB, CENPW, C5orf34, DTL, CEP192, ARHGAP19, CDCA5, OIP5, KNSTRN, GRK6, IPO11, KIF15, DLGAP5, SGO2, ASPM, KIAA0586, SUN2, PLK1, USP1, PSRC1, RNFT2, PPP2R5C, RACGAP1, CENPE, SS18, KIF18A, KIF24, TTK, H2AC17, MTF2, FZR1, LSM3, CENPF, FBXO5
